Paper: PMC5862632
Gene lists read by software from the paper's tables and supplementary files (Rummagene). Names were converted to human gene symbols, whatever the organism studied; row order is not kept.

Column: oncotarget-09-13991.nxml--Target
Caption: years, clinical trials of CAR-T cell therapy were tested in hematological malignancies. For example, CD**1**  CAR-T-cell targets for the treatment of hematological tumorsBCMACD19CD22CD20CD138CD33CD123CD19CD20CD19PSMAFITC-CD19 AbIgκLeYROR1
Genes (7): CD19, CD22, CD33, IL3RA, ROR1, SDC1, TNFRSF17
